Source: Rummagene, which extracts columns of genes from supplementary tables. Genes are given as human symbols even where the study used another organism, and not in the table's order.

Genes (8): IL17C, IL7, CCL2, KITLG, CCL19, CCL20, TNFRSF9, IL6
Column: 41598_2024_63893_MOESM2_ESM.xlsx-Table_S6_Infl_markers-Unnamed_1

Paper: PMC11169261
